Paper: PMC11590368
Gene lists read by software from the paper's tables and supplementary files (Rummagene). Names were converted to human gene symbols, whatever the organism studied; row order is not kept.

Column: 40959_2024_289_MOESM1_ESM.docx-0-Gene
Genes (17): JAK2 FBXW7 TET2 BCL11B PPM1D KDM6A NOTCH1 EZH2 ASXL1 KMT2B DNMT3A NRAS U2AF1 CBL TP53 IDH2 SF3B1
